Paper: PMC6060370 (part 1 of 2)
Gene lists read by software from the paper's tables and supplementary files (Rummagene). Names were converted to human gene symbols, whatever the organism studied; row order is not kept.

Column: Table_11.XLSX-Dataset_Racing-Name_of_dataset_Racing; Table_11.XLSX-Dataset_Racing-Unnamed_3
Caption: Our di analysis identified four ROI on ECA1 (ECA1:12,256,704-14,342,963; ECA1:40,505,469-41,555,488; ECA1:45,034,220-46,901,028; ECA1:**11**)  FunRich3.0 functional enrichment and pathway analysis results for the racing QH subpopulation  Click here for additional data file
Genes (161): A1CF, ABCC9, ABLIM3, ACER3, ADPGK, ANKRD6, ARHGAP20, ARID3B, ARIH1, ATAD1, B3GNT6, BAG3, BBS4, CACUL1, CASP8, CCDC33, CCNB1, CENPH, CHRNA3, CHRNA5, CHRNB4, CIB4, CIMAP1C, CIMIP2C, CLIP1, CLK3, CNTN1, COA1, COMMD4, COX5A, CPLX3, CRABP1, CSK, CSPG4, CSTF2T, CYP11A1, CYP1A1, CYP1A2, DCAF11, DDX11, DENND10, DKK1, DNAJA4, EDC3, EIF3A, ETFA, FAM204A, FAM219B, FDX1, FLACC1, GOLT1B, GPR142, GRK5, HECW1, HSPD1, HSPE1, HYKK, IL31, INPP5F, INSYN1, INVS, IREB2, ISL2, ISLR, KGD4, KIRREL3, KLHL29, LCN15, LINGO1, LMAN1L, LOXL1, LRRC32, LRRC43, LRRC49, MAN2C1, MCMBP, MEI4, MGAT5, MINPP1, MLXIP, MPI, MYO9A, NEIL1, NEO1, NPTN, NR2E3, NRG4, NRL, NTN1, PACSIN2, PAPSS2, PARP6, PCK2, PCLO, PDHX, PEAK1, PKM, PKP4, PML, POLR2E, POU2AF1, POU2AF2, POU2AF3, PPCDC, PRDX3, PRKCA, PRKG1, PRLHR, PRMT2IP, PRPSAP1, PSMA4, PSTPIP1, PTEN, PTGES, PTPN9, RAB11FIP2, RAB35, RABL6, RCN2, RDX, RGS10, RILPL2, RPP25, RPS28, RRAGD, SCAMP2, SCAMP5, SCAPER, SEC23IP, SEMA7A, SENP8, SGMS1, SIN3A, SKIC8, SLIT1, SNUPN, SNX33, SPOCK1, ST3GAL4, ST7L, STK17A, STOML1, STRA6, SYT3, TANC2, TBC1D21, TIAL1, TMEM202, TMEM71, TMEM98, TSKU, TSPAN3, TSPAN9, UBE2Q2, UBL7, ULK3, VWC2, YTHDC2, ZC3H12C, ZPBP, ZWINT

Column: Table_11.XLSX-Transcription_factor-Analysis_Transcription_factor
Genes (174): ALX1, ARID3A, ARNT, ASCL2, ATF1, ATF3, ATF4, ATF6, BACH1, BACH2, BARHL1, BARX1, BARX2, BSX, CDX2, CEBPD, CREB1, CRX, CTCF, CUX1, DBX1, DBX2, DLX2, DLX3, DLX5, DMBX1, E2F1, E4F1, EBF1, EGR1, EHF, ELF1, ELF2, ELF3, ELK1, EN1, EOMES, ESR1, ESR2, ESRRA, ESX1, ETS1, ETV7, FEV, FOS, FOSB, FOXA1, FOXC1, FOXD1, FOXD3, FOXJ2, FOXK1, GABPA, GATA1, GBX1, GBX2, GFI1, GLI1, GSC, GUCY2D, HENMT1, HERPUD1, HNF1A, HNF4A, HOXA13, HOXA3, HOXA5, HOXA7, HOXA9, HOXB13, HOXB3, HOXB4, HOXB6, HOXB7, HOXB9, HOXC10, HOXC6, HOXC9, HOXD8, HSF1, INSM1, IRF1, ISL2, ISX, ITGAL, JDP2, JUN, JUNB, JUND, KLF7, LHX3, LHX4, LMO2, MAF, MAFB, MEF2A, MEIS2, MNX1, MSX1, MSX2, MYC, MYF5, NANOG, NFE2, NFIC, NFYA, NHLH1, NKX1-1, NKX2-1, NKX6-1, NOBOX, NR1H3, NR4A2, NR5A1, NR5A2, NR6A1, NRF1, ONECUT1, OTX1, OTX2, PAX6, PAX7, PBX1, PDX1, PHOX2A, PITX1, PITX3, PKNOX1, PLAU, POU2F1, POU3F2, POU3F4, POU4F3, POU5F1, POU6F1, PPARA, PPARG, PRRX1, PRRX2, RAB40B, RARA, RBPJ, REST, RFX1, RORA, RREB1, RXRA, SF1, SOAT1, SOX1, SP1, SP4, SPDEF, SPI1, SRF, STAT1, TAL1, TBX5, TCF12, TCF3, TEAD1, TFAP2A, TFAP4, TGIF1, TP53, VAX2, VSX2, YY1, ZBTB14, ZBTB18, ZEB1, ZIC1, ZNF143, ZNF513

Column: Table_7.XLSX-Cutting_Metabolism-Gene_name
Caption: in addition to the original seed genes, the output resulted in a total of **7**  Genes identified by Endeavor using the metabolism seed gene list in all 6 QH subpopulations ranked by p-value. Each column on the table corresponds to a human-based data source used by Endeavor-GW to rank the provided list of genes based on the seed genes. These are: gene and protein function, chemical information, biomolecular pathways, phenotypic information, interaction networks, expression profiles, expression ontologies, and sequence-based features  Click here for additional data file
Genes (130): ACOT7, ACTR6, ANKFN1, APOA2, APOA5, APOE, ARL5A, ARSJ, BCO2, BDNF, BLTP3B, BMP3, C6orf163, CCNA1, CDH26, CEP290, CLSTN1, CLTA, CNR1, COMMD10, CPEB4, CPSF2, CSMD2, CSRNP3, CTNNBIP1, CWC22, CYBRD1, CYP39A1, DCAF17, DEPDC4, DLAT, DPF3, DRC10, DYNC1I2, DZANK1, ECHDC2, EIF2B3, EPC1, ERBB3, FAM217B, FRAS1, GAD1, GALNT3, GHRL, GJB7, GLE1, GLIPR2, GNE, GORASP2, H6PD, IL18, IL22RA1, INSR, ITPRID1, KCNIP1, KIAA1191, KLHL23, LUC7L, LZIC, MDN1, METTL5, METTL8, MYO3B, NABP1, NEB, NFE2L2, NKAPD1, NLRP3, NMI, NMNAT1, NPAS2, NR1H4, ODF2, OLFML1, OR6A2, ORC3, PDHX, PIH1D2, PIK3CD, PIP4K2A, PLAGL1, PNRC2, PPARA, PPFIBP2, PRKG2, RARS2, RASGEF1B, RBM43, RECK, RIF1, RIMS1, RLIG1, SCN1A, SCN7A, SCN9A, SCYL2, SERTM1, SESTD1, SLC17A8, SLC1A5, SLC25A12, SLC25A27, SLC25A33, SLC35A1, SPACA1, SPSB1, SRSF10, SSB, SYCP2, SYT9, TEAD1, TEX12, TF, TIMM8B, TIMP2, TLK1, TMEFF2, TMEM132E, TMEM201, TMTC3, TNFAIP6, TTC21B, TTYH1, UBE4B, UBR3, ZC3H11D, ZFHX3, ZFYVE1, ZNF292, ZNF385B

Column: Table_7.XLSX-Halter_Metabolism-Gene_name
Genes (92): AATF, ALCAM, ANKFN1, APOA2, APOA5, APOE, APPBP2, ARMC12, ATP5IF1, BCAS3, BDNF, CA4, CACNA2D1, CBX1, CCL1, CCL13, CCL2, CD164L2, CDC42EP4, CEP85L, CHIC2, CLPS, CNTNAP2, DNAJC8, EMX2, EYA3, FAM76A, FCN3, FGR, FZR1, GGNBP2, GHRL, GINS3, GPATCH3, GPN2, GPR3, GRHL3, IFI6, INSR, KAZN, KIFC3, LHFPL5, LHX1, LOXL1, MAP3K6, MED18, MTHFD1L, MYH11, NDE1, NF1, NFIC, NIPAL3, NLRP3, NR0B2, NUDC, PDS5B, PECAM1, PHACTR4, PLAGL1, PLEKHM2, PLN, PML, PPARA, PPM1D, PTAFR, PTPN18, RCC1, RPA2, SESN2, SIRAL2, SLC9A1, SNX11, SRPK1, SRRM3, STIM2, STOML1, STPG1, STX12, SYTL1, TBC1D21, TEKT5, TENT5B, TF, THEMIS2, TIMP2, TMEM132E, TMEM222, UPK3A, WASF2, WDTC1, WNT7B, ZFHX3

Column: Table_7.XLSX-Racing_Metabolism-Gene_name
Genes (169): A1CF, ABCC9, ABLIM3, ACER3, ADPGK, ANKRD6, APOA2, APOA5, APOE, ARHGAP20, ARID3B, ARIH1, ATAD1, B3GNT6, BAG3, BBS4, BDNF, CACUL1, CASP8, CCDC33, CCNB1, CENPH, CHRNA3, CHRNA5, CHRNB4, CIB4, CIMAP1C, CIMIP2C, CLIP1, CLK3, CNTN1, COA1, COMMD4, COX5A, CPLX3, CRABP1, CSK, CSPG4, CSTF2T, CYP11A1, CYP1A1, CYP1A2, DCAF11, DDX11, DENND10, DKK1, DNAJA4, EDC3, EIF3A, ETFA, FAM204A, FAM219B, FDX1, FLACC1, GHRL, GOLT1B, GPR142, GRK5, HECW1, HMCN2, HSPD1, HSPE1, IL31, INPP5F, INSR, INSYN1, INVS, IREB2, ISL2, ISLR, KGD4, KIRREL3, KLHL29, LCN15, LINGO1, LMAN1L, LOXL1, LRRC32, LRRC43, LRRC49, MAN2C1, MCMBP, MGAT5, MINPP1, MLXIP, MPI, MYO9A, NEIL1, NEO1, NLRP3, NPTN, NRG4, NRL, NTN1, PACSIN2, PAPSS2, PARP6, PCK2, PCLO, PDHX, PEAK1, PKM, PKP4, PLAGL1, PML, POLR2E, POU2AF1, POU2AF2, PPARA, PPCDC, PRDX3, PRKCA, PRKG1, PRLHR, PRMT2IP, PRPSAP1, PSMA4, PSTPIP1, PTEN, PTGES, PTPN9, RAB11FIP2, RAB35, RABL6, RCN2, RDX, RGS10, RILPL2, RPP25, RPS28, RRAGD, SCAMP2, SCAMP5, SCAPER, SEC23IP, SEMA7A, SENP8, SGMS1, SIN3A, SKIC8, SLIT1, SNUPN, SNX33, SPOCK1, ST3GAL4, ST7L, STK17A, STOML1, STRA6, SYT3, TANC2, TBC1D21, TF, TIAL1, TMEM202, TMEM71, TMEM98, TSKU, TSPAN3, TSPAN9, UBE2Q2, UBL7, ULK3, VWC2, YTHDC2, ZC3H12C, ZFHX3, ZPBP, ZWINT

Column: Table_7.XLSX-Reining_Metabolism-Gene_name
Genes (85): ABCA13, ANO7, APOA2, APOA5, APOE, ARHGAP20, ARMC12, BACE1, BDNF, CEP164, CLTA, CXCL14, D2HGDH, DCAF11, DDX11, DTYMK, ECPAS, FARP2, FDX1, FGF20, GAL3ST2, GHRL, GNE, GPR35, HDLBP, HECW1, HSD17B11, IFT88, IGFBP1, IL10RA, IL9, INIP, INSR, ITFG2, ITGB2, KIAA1958, KIF1A, KPNB1, LYPLAL1, MCPH1, MEFV, MEIOB, MFSD8, NDUFA10, NLRP3, NME8, NRIP1, NRIP2, NRL, PCK2, PCSK7, PITPNC1, PITX1, PLAGL1, POU2AF1, POU2AF2, PPARA, PPIC, PPP1R13B, PPP1R7, PRMT8, PRTFDC1, RAB31, RDX, RNF214, RPS9, SIDT2, SLC22A17, SLC26A8, SRPK1, STK25, STX12, SVEP1, TAGLN, TBC1D23, TBCK, TF, THAP4, TMPRSS13, TPD52L1, TSEN34, TSPAN9, ZC3H12C, ZFHX3, ZNF200

Column: Table_7.XLSX-WesternPleasure_Metabolism-Gene_name
Genes (85): AARS1, APOA2, APOA5, APOE, BDNF, BHLHE40, CCDC106, CCNY, CD109, CDH5, CFDP1, CLNS1A, COG4, DDX19A, DDX19B, DDX28, DEPDC4, DYRK3, EPS8L1, FAS, FCAR, FRMPD2, GHRL, GLE1, GLG1, GRIK2, GRIK4, GRM7, HDDC2, HYDIN, IMPG1, INSR, JAKMIP1, KIAA1191, KIAA1217, KIF5B, KLK11, KLK12, KLK4, LENG8, MTO1, MYO6, NAT14, NLRP3, NLRP5, NOC3L, NTM, ODF2, OPCML, PARD3, PGLS, PIP4K2A, PLAGL1, PMFBP1, PPARA, PPIC, PRIMA1, RPS5, SEMA3E, SF3B3, SLC17A5, SLC27A1, SLC35F3, SNX24, SORL1, STX12, TBCEL, TECTA, TF, TPD52L1, TTYH1, U2AF2, UBASH3B, UNC79, VAC14, ZFHX3, ZNF274, ZNF329, ZNF530, ZNF544, ZNF581, ZNF583, ZNF667, ZNF784, ZNF8

Column: Table_7.XLSX-WorkingCow_Metabolism-Gene_name
Genes (83): AASDH, ABCA13, ABCG2, AK8, ANKFN1, ANKK1, APLP2, APOA2, APOA5, APOE, APP, ATG5, BCKDHB, BDNF, CACNA2D1, CD320, CERS4, CLDN25, COL28A1, COL4A1, CYP39A1, DLC1, DLGAP4, DRD2, DYNC1I2, ELAPOR2, EPHA6, FABP7, FANCC, FGF12, GHRL, GRID2, HERC5, HERC6, INF2, INSR, INVS, ITCH, LENG8, LENG9, MANBAL, METTL16, NDUFA3, NFRKB, NGEF, NLRP3, NXN, OPCML, OR4P4, PARD3, PEX1, PIGU, PIP4K2A, PKD1L1, PLAGL1, PLXDC2, PPARA, PPP1R9A, PRDM10, PRM1, PRPF31, RAB38, SLC1A2, SLC25A27, ST14, STX12, TF, TFPT, THADA, TMPRSS5, TRPC3, TSPAN9, TTYH1, UNC79, USP28, VWC2, ZBTB44, ZFHX3, ZIC4, ZMAT4, ZNF804B, ZPBP, ZW10

Column: fgene-09-00249.nxml--Gene_Name
Caption: total of 78–171 ranked genes for each subpopulation based on the phenotypes of interest: 63**5**  Genes undergoing selection in 2 or more subpopulationsABCA13ANKFN1ARHGAP20ARMC12C11orf53CACNA2D1COLCA2DCAF11DDX11DYNC1/2FDX1GLE1GNEHECW1INVSKIAA1191LENG8LOXL1MAP3K20PARD3PIP4K2APOU2AF1SLC25A27SRPK1STOML1STX12TBC1D21TPD52L1TSPAN9TTYH1UNC79WASHC1ZPBP
Genes (32): ABCA13, ANKFN1, ARHGAP20, ARMC12, CACNA2D1, DCAF11, DDX11, FDX1, GLE1, GNE, HECW1, INVS, KIAA1191, LENG8, LOXL1, MAP3K20, PARD3, PIP4K2A, POU2AF1, POU2AF2, POU2AF3, SLC25A27, SRPK1, STOML1, STX12, TBC1D21, TPD52L1, TSPAN9, TTYH1, UNC79, WASHC1, ZPBP

Column: Table_5.XLSX-Cutting_Skeletal_Muscle-Gene_name
Caption: total of 78–171 ranked genes for each subpopulation based on the phenotypes of interest: 63**5**  Genes identified by Endeavor using the skeletal muscle seed gene list in all 6 QH subpopulations ranked by p-value. Each column on the table corresponds to a human-based data source used by Endeavor-GW to rank the provided list of genes based on the seed genes. These are: gene and protein function, chemical information, biomolecular pathways, phenotypic information, interaction networks, expression profiles, expression ontologies, and sequence-based features  Click here for additional data file
Genes (129): ACOT7, ACTA1, ACTB, ACTR6, ANKFN1, ARL5A, ARSJ, BCO2, BLTP3B, BMP3, C6orf163, CCNA1, CDH26, CEP290, CLSTN1, CLTA, CNR1, COMMD10, COX7A1, CPEB4, CPSF2, CSMD2, CSRNP3, CTNNBIP1, CWC22, CYBRD1, CYP39A1, DCAF17, DEPDC4, DLAT, DPF3, DRC10, DYNC1I2, DZANK1, ECHDC2, EIF2B3, EPC1, ERBB3, FAM217B, FRAS1, GAD1, GALNT3, GJB7, GLE1, GLIPR2, GNE, GORASP2, GYS1, H6PD, IL18, IL22RA1, ITPRID1, KCNIP1, KIAA1191, KLHL23, LUC7L, LZIC, MDN1, METTL5, METTL8, MICAL2, MSTN, MYH1, MYO3B, NABP1, NEB, NFE2L2, NKAPD1, NMI, NMNAT1, NPAS2, NR1H4, ODF2, OLFML1, OR6A2, ORC3, PDHX, PIH1D2, PIK3CD, PIP4K2A, PNRC2, PPFIBP2, PRKG2, RARS2, RASGEF1B, RBM43, RECK, RIF1, RIMS1, RLIG1, RYR1, SCN1A, SCN7A, SCN9A, SCYL2, SELENON, SERTM1, SESTD1, SLC17A8, SLC1A5, SLC25A12, SLC25A27, SLC25A33, SLC2A4, SLC35A1, SPACA1, SPSB1, SRSF10, SSB, SYCP2, SYT9, TEAD1, TEX12, TIMM8B, TIMP2, TLK1, TMEFF2, TMEM132E, TMEM201, TMTC3, TNFAIP6, TTC21B, TTYH1, UBE4B, UBR3, ZC3H11D, ZFYVE1, ZNF292, ZNF385B

Column: Table_5.XLSX-Halter_Skeletal_Muscle-Gene_name
Genes (92): AATF, ACTA1, ACTB, ALCAM, ANKFN1, APPBP2, ARMC12, ATP5IF1, BCAS3, CA4, CACNA2D1, CBX1, CCL1, CCL13, CCL2, CD164L2, CDC42EP4, CEP85L, CHIC2, CLPS, CNTNAP2, COX7A1, DNAJC8, EMX2, EYA3, FAM76A, FCN3, FGR, FZR1, GGNBP2, GINS3, GPATCH3, GPN2, GPR3, GRHL3, GYS1, IFI6, KAZN, KIFC3, LHFPL5, LHX1, LOXL1, MAP3K6, MED18, MICAL1, MICAL2, MSTN, MTHFD1L, MYH1, MYH11, NDE1, NF1, NFIC, NIPAL3, NR0B2, NUDC, PDS5B, PECAM1, PHACTR4, PLEKHM2, PLN, PML, PPM1D, PTAFR, PTPN18, RCC1, RPA2, RYR1, SELENON, SESN2, SIRAL2, SLC2A4, SLC9A1, SNX11, SRPK1, SRRM3, STIM2, STOML1, STPG1, STX12, SYTL1, TBC1D21, TEKT5, TENT5B, THEMIS2, TIMP2, TMEM132E, TMEM222, UPK3A, WASF2, WDTC1, WNT7B

Column: Table_5.XLSX-Racing_Skeletal_Muscle-Gene_name
Genes (169): A1CF, ABCC9, ABLIM3, ACER3, ACTA1, ACTB, ADPGK, ANKRD6, ARHGAP20, ARID3B, ARIH1, ATAD1, B3GNT6, BAG3, BBS4, CACUL1, CASP8, CCDC33, CCNB1, CENPH, CHRNA3, CHRNA5, CHRNB4, CIB4, CIMAP1C, CIMIP2C, CLIP1, CLK3, CNTN1, COA1, COMMD4, COX5A, COX7A1, CPLX3, CRABP1, CSK, CSPG4, CSTF2T, CYP11A1, CYP1A1, CYP1A2, DCAF11, DDX11, DENND10, DKK1, DNAJA4, EDC3, EIF3A, ETFA, FAM204A, FAM219B, FDX1, FLACC1, GOLT1B, GPR142, GRK5, GYS1, HECW1, HMCN2, HSPD1, HSPE1, IL31, INPP5F, INSYN1, INVS, IREB2, ISL2, ISLR, KGD4, KIRREL3, KLHL29, LCN15, LINGO1, LMAN1L, LOXL1, LRRC32, LRRC43, LRRC49, MAN2C1, MCMBP, MGAT5, MICAL1, MICAL2, MINPP1, MLXIP, MPI, MSTN, MYH1, MYO9A, NEIL1, NEO1, NPTN, NRG4, NRL, NTN1, PACSIN2, PAPSS2, PARP6, PCK2, PCLO, PDHX, PEAK1, PKM, PKP4, PML, POLR2E, POU2AF1, POU2AF2, PPCDC, PRDX3, PRKCA, PRKG1, PRLHR, PRMT2IP, PRPSAP1, PSMA4, PSTPIP1, PTEN, PTGES, PTPN9, RAB11FIP2, RAB35, RABL6, RCN2, RDX, RGS10, RILPL2, RPP25, RPS28, RRAGD, RYR1, SCAMP2, SCAMP5, SCAPER, SEC23IP, SELENON, SEMA7A, SENP8, SGMS1, SIN3A, SKIC8, SLC2A4, SLIT1, SNUPN, SNX33, SPOCK1, ST3GAL4, ST7L, STK17A, STOML1, STRA6, SYT3, TANC2, TBC1D21, TIAL1, TMEM202, TMEM71, TMEM98, TSKU, TSPAN3, TSPAN9, UBE2Q2, UBL7, ULK3, VWC2, YTHDC2, ZC3H12C, ZPBP, ZWINT

Column: Table_5.XLSX-Reining_Skeletal_Muscle-Gene_name
Genes (85): ABCA13, ACTA1, ACTB, ANO7, ARHGAP20, ARMC12, BACE1, CEP164, CLTA, COX7A1, CXCL14, D2HGDH, DCAF11, DDX11, DTYMK, ECPAS, FARP2, FDX1, FGF20, GAL3ST2, GNE, GPR35, GYS1, HDLBP, HECW1, HSD17B11, IFT88, IGFBP1, IL10RA, IL9, INIP, ITFG2, ITGB2, KIAA1958, KIF1A, KPNB1, LYPLAL1, MCPH1, MEFV, MEIOB, MFSD8, MICAL1, MICAL2, MSTN, MYH1, NDUFA10, NME8, NRIP1, NRIP2, NRL, PCK2, PCSK7, PITPNC1, PITX1, POU2AF1, POU2AF2, PPIC, PPP1R13B, PPP1R7, PRMT8, PRTFDC1, RAB31, RDX, RNF214, RPS9, RYR1, SELENON, SIDT2, SLC22A17, SLC26A8, SLC2A4, SRPK1, STK25, STX12, SVEP1, TAGLN, TBC1D23, TBCK, THAP4, TMPRSS13, TPD52L1, TSEN34, TSPAN9, ZC3H12C, ZNF200

Column: Table_5.XLSX-WesternPleasure_Skeletal_Muscle-Gene_name
Genes (86): AARS1, ACTA1, ACTB, BHLHE40, CCDC106, CCNY, CD109, CDH5, CFDP1, CLNS1A, COG4, COX7A1, DDX19A, DDX19B, DDX28, DEPDC4, DYRK3, EPS8L1, FAS, FCAR, FRMPD2, GLE1, GLG1, GRIK2, GRIK4, GRM7, GYS1, HDDC2, HYDIN, IMPG1, JAKMIP1, KIAA1191, KIAA1217, KIF5B, KLK11, KLK12, KLK4, LENG8, MICAL1, MICAL2, MSTN, MTO1, MYH1, MYO6, NAT14, NLRP5, NOC3L, NTM, ODF2, OPCML, PARD3, PGLS, PIP4K2A, PMFBP1, PPIC, PRIMA1, RPS5, RYR1, SELENON, SEMA3E, SF3B3, SLC17A5, SLC27A1, SLC2A4, SLC35F3, SNX24, SORL1, STX12, TBCEL, TECTA, TPD52L1, TTYH1, U2AF2, UBASH3B, UNC79, VAC14, ZFHX3, ZNF274, ZNF329, ZNF530, ZNF544, ZNF581, ZNF583, ZNF667, ZNF784, ZNF8

Column: Table_5.XLSX-WorkingCow_Skeletal_Muscle-Gene_name
Genes (83): AASDH, ABCA13, ABCG2, ACTA1, ACTB, AK8, ANKFN1, ANKK1, APLP2, APP, ATG5, BCKDHB, CACNA2D1, CD320, CERS4, CLDN25, COL28A1, COL4A1, COX7A1, CYP39A1, DLC1, DLGAP4, DRD2, DYNC1I2, ELAPOR2, EPHA6, FABP7, FANCC, FGF12, GRID2, GYS1, HERC5, HERC6, INF2, INVS, ITCH, LENG8, LENG9, MANBAL, METTL16, MICAL1, MICAL2, MSTN, MYH1, NDUFA3, NFRKB, NGEF, NXN, OPCML, OR4P4, PARD3, PEX1, PIGU, PIP4K2A, PKD1L1, PLXDC2, PPP1R9A, PRDM10, PRM1, PRPF31, RAB38, RYR1, SELENON, SLC1A2, SLC25A27, SLC2A4, ST14, STX12, TFPT, THADA, TMPRSS5, TRPC3, TSPAN9, TTYH1, UNC79, USP28, VWC2, ZBTB44, ZIC4, ZMAT4, ZNF804B, ZPBP, ZW10

Column: Table_4.XLSX-A_Cutting-Supplementary_Table_4A_Unprioritized_gene_list_in_the_Cutting_QH_subpopulation
Caption: contained within ROI were retrieved using Ensembl BioMart (complete list provided in Supplementary Table **4**)  Unprioritized list of genes retrieved for all 6 QH subpopulations  Click here for additional data file
Genes (128): ACOT7, ACTR6, ADGRB3, ANKFN1, ARL5A, ARSJ, BCO2, BLTP3B, BMP3, C6orf163, CAVIN2, CCNA1, CDH26, CEP290, CLSTN1, CLTA, CNOT11, CNR1, COMMD10, CPEB4, CPSF2, CSMD2, CSRNP3, CTNNBIP1, CWC22, CYBRD1, CYP39A1, DCAF17, DEPDC4, DLAT, DPF3, DRC10, DUSP5, DYNC1I2, DZANK1, ECHDC2, EIF2B3, EPC1, ERBB3, ERICH2, FAM217B, FRAS1, GAD1, GALNT3, GJB7, GLE1, GLIPR2, GNE, GORASP2, H6PD, IFNLR1, IL18, IL22RA1, ITPRID1, KCNIP1, KIAA1191, KLHL23, LUC7L, LZIC, MDN1, METTL5, METTL8, MYO3B, NABP1, NEB, NFE2L2, NKAPD1, NMI, NMNAT1, NPAS2, NR1H4, NSG2, ODF2, OLFML1, OR6A2, ORC3, PDHX, PIH1D2, PIK3CD, PIP4K2A, PNRC2, PPFIBP2, PRKG2, RARS2, RASGEF1B, RBM43, RECK, RIF1, RIMS1, RLIG1, SCN1A, SCN7A, SCN9A, SCYL2, SERTM1, SESTD1, SLC17A8, SLC1A5, SLC25A12, SLC25A27, SLC25A33, SLC35A1, SMIM8, SPACA1, SPART, SPSB1, SRSF10, SSB, SYCP2, SYT9, TEAD1, TEX12, TIMM8B, TIMP2, TLK1, TMEFF2, TMEM132E, TMEM201, TMTC3, TNFAIP6, TTC21B, TTYH1, UBE4B, UBR3, ZC3H11D, ZFYVE1, ZNF292, ZNF385B

Column: Table_4.XLSX-B_Halter-Supplementary_Table_4B_Unprioritized_gene_list_in_the_Halter_QH_subpopulation
Genes (86): AATF, ALCAM, ANKFN1, APPBP2, ARMC12, ATP5IF1, BCAS3, CA4, CACNA2D1, CBX1, CCL13, CCL2, CD164L2, CDC42EP4, CEP85L, CHCT1, CHIC2, CLPS, CNTNAP2, DHRS11, DNAJC8, EMX2, EYA3, FAM76A, FCN3, FGR, FZR1, GGNBP2, GINS3, GPATCH3, GPN2, GPR3, GRHL3, IFI6, KAZN, KDF1, KIFC3, LHFPL5, LHX1, LOXL1, MAP3K6, MED18, MRM1, MTHFD1L, MYH11, MYO19, NDE1, NF1, NFIC, NIPAL3, NR0B2, NUDC, PDS5B, PECAM1, PHACTR4, PIGW, PLEKHM2, PLN, PML, PPM1D, PTAFR, PTPN18, RCC1, RPA2, SESN2, SIRAL2, SLC9A1, SNX11, SRPK1, SRRM3, STIM2, STOML1, STPG1, STX12, SYTL1, TBC1D21, TEKT5, TENT5B, THEMIS2, TIMP2, TMEM222, UPK3A, WASF2, WDTC1, WNT7B, ZNHIT3

Column: Table_4.XLSX-C_Racing-Supplementary_Table_4C_Unprioritized_gene_list_in_the_Racing_QH_subpopulation
Genes (169): A1CF, ABCC9, ABLIM3, ACER3, ADPGK, ANKRD6, ARHGAP20, ARID3B, ARIH1, ATAD1, B3GNT6, BAG3, BBS4, BICDL1, CACUL1, CASP8, CCDC33, CCNB1, CENPH, CHRNA3, CHRNA5, CHRNB4, CIB4, CIMAP1C, CIMIP2C, CLIP1, CLK3, CNTN1, COA1, COMMD4, COX5A, CPLX3, CRABP1, CSK, CSPG4, CSTF2T, CYP11A1, CYP1A1, CYP1A2, DCAF11, DDX11, DENND10, DKK1, DNAJA4, EDC3, EIF3A, EMSY, ETFA, FAM204A, FAM219B, FDX1, FLACC1, GOLT1B, GPR142, GRK5, HECW1, HMCN2, HSPD1, HSPE1, HYKK, IL31, INPP5F, INSYN1, INVS, IREB2, ISL2, ISLR, KGD4, KIRREL3, KLHL29, LCN15, LINGO1, LMAN1L, LOXL1, LRRC32, LRRC43, LRRC49, MAN2C1, MAP3K20, MCMBP, MEI4, MGAT5, MINPP1, MLXIP, MPI, MYO9A, NEIL1, NEO1, NPTN, NR2E3, NRG4, NRL, NTN1, PACSIN2, PAPSS2, PARP6, PCK2, PCLO, PDHX, PEAK1, PKM, PKP4, PML, POLR2E, POU2AF1, POU2AF2, POU2AF3, PPCDC, PRDX3, PRKCA, PRKG1, PRLHR, PRMT2IP, PRPSAP1, PSMA4, PSTPIP1, PTEN, PTGES, PTPN9, RAB11FIP2, RAB35, RABL6, RCN2, RDX, RGS10, RILPL2, RPP25, RPS28, RRAGD, SCAMP2, SCAMP5, SCAPER, SEC23IP, SEMA7A, SENP8, SGMS1, SIN3A, SKIC8, SLIT1, SNUPN, SNX33, SPOCK1, ST3GAL4, ST7L, STK17A, STOML1, STRA6, SYT3, TANC2, TBC1D21, THAP12, THSD4, TIAL1, TMEM202, TMEM266, TMEM71, TMEM98, TSKU, TSPAN3, TSPAN9, UBE2Q2, UBL7, ULK3, VWC2, WASHC1, YTHDC2, ZC3H12C, ZPBP, ZWINT

Column: Table_4.XLSX-D_Reining-Supplementary_Table_4D_Unprioritized_gene_lists_in_the_Reining_QH_subpopulation
Genes (78): ABCA13, ANO7, ARHGAP20, ARMC12, BACE1, CEP164, CLTA, CXCL14, D2HGDH, DCAF11, DDX11, DTYMK, ECPAS, FARP2, FDX1, FGF20, GAL3ST2, GNE, GPR35, HDLBP, HECW1, HSD17B11, IFT88, IGFBP1, IL10RA, IL9, INIP, ITFG2, ITGB2, KIAA1958, KIF1A, KPNB1, LYPLAL1, MCPH1, MEFV, MEIOB, MFSD8, NDUFA10, NME8, NRIP1, NRIP2, NRL, PCK2, PCSK7, PITPNC1, PITX1, POU2AF1, POU2AF2, POU2AF3, PPIC, PPP1R13B, PPP1R7, PRMT8, PRTFDC1, PTPRC, RAB31, RDX, RNF212B, RNF214, RPS9, SIDT2, SLC22A17, SLC26A8, SRPK1, STK25, STX12, SVEP1, TAGLN, TBC1D23, TBCK, THAP4, TMPRSS13, TPD52L1, TSEN34, TSPAN9, WASHC1, ZC3H12C, ZNF200
